Paper: PMC9646815
Source: Rummagene, which extracts columns of genes from supplementary tables. Genes are given as human symbols even where the study used another organism, and not in the table's order.

Column: 41525_2022_334_MOESM3_ESM.xlsx-Supplementary_Table_4-Unnamed_2
Caption: of the LCR were absent indicating a deletion of the LCR. Of the remaining 4**1**  Supplementary tables
Genes (10): AGTR2, AMER1, ATP7A, CDKL5, F9, FGD1, GPC3, OPN1LW, OPN1MW, OTC
